Paper: PMC11044871
Source: Rummagene, which extracts columns of genes from supplementary tables. Genes are given as human symbols even where the study used another organism, and not in the table's order.

Column: Suppl_TableS2.csv--INFO_CSQ_SYMBOL
Genes (435): ABCA2 ABCA4 ABCF2 ACACA ADAMTSL2 ADCK5 ADGRB2 AGAP9 AKR7L ALG1L2 AMZ1 ANK3 AP2B1 AP3B2 APC2 APOB ARHGEF26 ARHGEF38 ARID2 ARK2N ASCL1 ASCL5 ATAD2 ATAD3A ATAD3B ATP13A3 ATP13A4 ATP23 B3GNT5 B4GALNT4 BACE1 BBS1 BBS4 BEGAIN BOC BOD1 BPTF BTN3A2 BTNL2 C1QTNF9B C2orf92 CA5A CACNA1G CACNA1I CAD CARF CASZ1 CBLC CCDC141 CCDC57 CCDC93 CCL3L1 CCNB1 CCNJ CD44 CD8B2 CDC25B CDH2 CDK11A CELSR1 CELSR3 CENPB CERCAM CFAP46 CFAP54 CGN CGREF1 CHD7 CHL1 CLIC3 CMAS CMTM3 CNEP1R1 CNTN5 COL4A3 COLEC10 COPG2 CPNE5 CRYBG2 CRYBG3 CTIF CUL9 CYP27A1 CYP2B6 CYP2D6 CYP2D7 CYP4A22 DAAM2 DACH1 DCAF15 DCTN4 DDX60L DLG2 DNAH17 DNAJC5 DOCK9 DOK7 DPYD DRC11L DSCAM DSP DSPP DUSP12 E2F1 E2F4 ECT2 EDC4 EDEM2 EEF1AKMT1 EFCAB8 EGFL8 EIF3J EMSY EP400 EPHA5 ERBIN ERVW-1 EXOC3L1 EYS F7 FAM171B FAM20C FBN2 FCGBP FETUB FKBP9 FLNC FOLR3 FOXI3 FOXJ3 FRMD3 FSD2 FYRD1 GABRB2 GINS4 GJB2 GLCCI1 GPAA1 GPRC5B GRIN2C GRM8 GXYLT1 H2BC1 HCN1 HERC1 HERC2 HLX HMCN2 HSP90B1 HTN3 IGFBP3 IGSF1 INPP5K INTS1 IPO5 IQANK1 IQCF5 IQSEC1 IST1 ITIH2 ITPKA KAZALD1 KAZN KCNT1 KCP KDM4A KDM6B KIAA1217 KIAA1671 KIF13A KIF26B KIR2DS4 KLF1 KLHDC10 KLHL29 KLHL41 KRT37 KRT7 KRT77 KRTAP29-1 LEFTY2 LENEP LENG8 LIG3 LILRB1 LIN7B LMTK2 LPCAT1 LRRC70 LRRK2 LSS LTBP1 LYZL1 MADD MAN1A1 MAN2A1 MAP1A MARCO MBTPS1 MCAT MCC MCRIP1 MDC1 MEX3B MFF MIB2 MICA MICOS10-NBL1 MMP23B MOCOS MROH2B MRPL45 MRPL49 MTA1 MTCL2 MTG2 MUC5AC MYMX MYO15B MYO16 MYO18A MYO1B MYO1F NACAD NANOGP8 NBPF26 NCF4 NCOA1 NECTIN4 NEK3 NEK9 NENF NFKBIZ NIPA1 NLRC3 NLRP6 NOP53 NOS1 NPB NPEPL1 NPIPB11 NPNT NPRL3 NPSR1 NR2F1 NRXN1 NSD3 NTAN1 NWD2 NYNRIN OC90 ODAD4 OR10D3 OR10G2 OR11G2 OR1E2 OR4C45 OR4K3 OR52E5 OR52W1 OR5BS1 OR5P2 OR6X1 OR8G1 OR9H1 OVOL2 P2RY8 PABPC3 PAK2 PARD3 PCLO PDCD6IP PDE6A PDGFRA PDPR PFKFB4 PFKL PHC1 PHLPP1 PIMREG PKHD1L1 PLP2 PLXNA1 PNPLA7 POMC PON1 PPIAL4A PRAMEF10 PRAMEF14 PRAMEF19 PRAMEF33 PRH1 PRKRA PRPF3 PRSS2 PTGES3 PTPN18 PTPN4 PTPRQ PXDNL RAB4A RALBP1 RALGAPA1 RBAK-RBAKDN RBMX RBP1 RDH12 REXO5 RGS12 RGS16 RHBG RIMS1 RLBP1 RMND1 RNF25 RNGTT ROBO2 RPL10 RPRD1A RREB1 RRN3 RRP7A RSPH14 RTP1 RYR3 SACK1A SART1 SCYGR2 SDHA SEC14L2 SEC16B SEC24A SECISBP2L SELENOK SERHL2 SERINC1 SKIDA1 SKOR2 SLC26A9 SLC28A1 SLC2A7 SLC5A8 SLC61A1 SLC66A2 SLC7A14 SMO SMOX SMYD1 SNX33 SOCS6 SORCS2 SORT1 SOX6 SOX8 SP3 SPDYE5 SPEG SPNS3 SRGAP2 SRSF8 SSTR1 STAB1 STK25 STK35 STK39 STX12 SVEP1 SVIL SYK SYNM TAF15 TAF4 TBCCD1 TBX22 TBXT TCEAL4 TDRD15 TENT4A TENT5A THEM4 TLR10 TMEM131 TMEM170A TMEM247 TMEM255B TMEM260 TMEM51 TMIGD3 TNIP1 TNPO3 TNRC6B TNXB TPTE TRAPPC2 TRIM21 TRIM39-RPP21 TRIM45 TRIM51G TRPA1 TRPC7 TTC39C TTL TTLL7 TTYH1 TUBA3E TYW1B UBXN10 UGT2B10 UNC5C USP39 VAV2 VCAN VCX VCX3A VWF VXN WASHC2A WASHC2C WDR26 WDR54 WDR6 WNK2 WSCD1 YEATS2 ZAN ZBTB10 ZBTB12 ZBTB7C ZCWPW2 ZFHX3 ZFYVE28 ZNF431 ZNF492 ZNF521 ZNF605

Column: Suppl_TableS2.csv--INFO_CSQ_Gene
Genes (435): ABCA2 ABCA4 ABCF2 ACACA ADAMTSL2 ADCK5 ADGRB2 AGAP9 AKR7L ALG1L2 AMZ1 ANK3 AP2B1 AP3B2 APC2 APOB ARHGEF26 ARHGEF38 ARID2 ARK2N ASCL1 ASCL5 ATAD2 ATAD3A ATAD3B ATP13A3 ATP13A4 ATP23 B3GNT5 B4GALNT4 BACE1 BBS1 BBS4 BEGAIN BOC BOD1 BPTF BTN3A2 BTNL2 C1QTNF9B C2orf92 CA5A CACNA1G CACNA1I CAD CARF CASZ1 CBLC CCDC141 CCDC57 CCDC93 CCL3L3 CCNB1 CCNJ CD44 CD8B2 CDC25B CDH2 CDK11A CELSR1 CELSR3 CENPB CERCAM CFAP46 CFAP54 CGN CGREF1 CHD7 CHL1 CLIC3 CMAS CMTM3 CNEP1R1 CNTN5 COL4A3 COLEC10 COPG2 CPNE5 CRYBG2 CRYBG3 CTIF CUL9 CYP27A1 CYP2B6 CYP2D6 CYP4A22 DAAM2 DACH1 DCAF15 DCTN4 DDX60L DLG2 DNAH17 DNAJC5 DOCK9 DOK7 DPYD DRC11L DSCAM DSP DSPP DUSP12 DUSP13B E2F1 E2F4 ECT2 EDC4 EDEM2 EEF1AKMT1 EFCAB8 EGFL8 EIF3J EMSY EP400 EPHA5 ERBIN ERVW-1 EXOC3L1 EYS F7 FAM171B FAM20C FBN2 FCGBP FETUB FKBP9 FLNC FOLR3 FOXI3 FOXJ3 FRMD3 FSD2 FYRD1 GABRB2 GINS4 GJB2 GLCCI1 GPAA1 GPRC5B GRIN2C GRM8 GXYLT1 H2BC1 H3Y2 HCN1 HERC1 HERC2 HLX HMCN2 HSP90B1 HTN3 IGFBP3 IGSF1 INPP5K INTS1 IPO5 IQANK1 IQCF5 IQSEC1 IST1 ITIH2 ITPKA KAZALD1 KAZN KCNT1 KCP KDM4A KDM6B KIAA1217 KIAA1671 KIF13A KIF26B KIR2DS4 KLF1 KLHDC10 KLHL29 KLHL41 KRT37 KRT7 KRT77 KRTAP29-1 LEFTY2 LENEP LENG8 LIG3 LILRB1 LIN7B LMTK2 LPCAT1 LRRC70 LRRK2 LSS LTBP1 LYZL1 MADD MAN1A1 MAN2A1 MAP1A MARCO MBTPS1 MCAT MCC MCRIP1 MDC1 MEX3B MFF MIB2 MICA MMP23B MOCOS MROH2B MRPL45 MRPL49 MTA1 MTCL2 MTG2 MUC5AC MYMX MYO15B MYO16 MYO18A MYO1B MYO1F NACAD NANOGP8 NBPF26 NCF4 NCOA1 NECTIN4 NEK3 NEK9 NENF NFKBIZ NIPA1 NLRC3 NLRP6 NOP53 NOS1 NPB NPIPB11 NPNT NPRL3 NPSR1 NR2F1 NRXN1 NSD3 NTAN1 NWD2 NYNRIN OC90 ODAD4 OR10D3 OR10G2 OR11G2 OR1E2 OR4C45 OR4K3 OR52E5 OR52W1 OR5BS1 OR5P2 OR6X1 OR8G1 OR9H1 OVOL2 P2RY8 PABPC3 PAK2 PARD3 PCLO PDCD6IP PDE6A PDGFRA PDPR PFKFB4 PFKL PHC1 PHLPP1 PIMREG PKHD1L1 PLP2 PLXNA1 PNPLA7 POMC PON1 PPIAL4A PRAMEF10 PRAMEF14 PRAMEF19 PRAMEF33 PRH1 PRKRA PRPF3 PRSS2 PTGES3 PTPN18 PTPN4 PTPRQ PXDNL RAB4A RALBP1 RALGAPA1 RBAK-RBAKDN RBMX RBP1 RDH12 REXO5 RGS12 RGS16 RHBG RIMS1 RLBP1 RMND1 RNF25 RNGTT ROBO2 RPL10 RPRD1A RREB1 RRN3 RRP7A RSPH14 RTP1 RYR3 SACK1A SART1 SCYGR2 SDHA SEC14L2 SEC16B SEC24A SECISBP2L SELENOK SERHL2 SERINC1 SKIDA1 SKOR2 SLC26A9 SLC28A1 SLC2A7 SLC5A8 SLC61A1 SLC66A2 SLC7A14 SMO SMOX SMYD1 SNX33 SOCS6 SORCS2 SORT1 SOX6 SOX8 SP3 SPDYE5 SPEG SPNS3 SRGAP2 SRSF8 SSTR1 STAB1 STK25 STK35 STK39 STX12 SVEP1 SVIL SYK SYNM TAF15 TAF4 TBCCD1 TBX22 TBXT TCEAL4 TDRD15 TENT4A TENT5A THEM4 TLR10 TMEM131 TMEM170A TMEM247 TMEM255B TMEM260 TMEM51 TMIGD3 TNIP1 TNPO3 TNRC6B TNXB TPTE TRAPPC2 TRIM21 TRIM39-RPP21 TRIM45 TRIM51G TRPA1 TRPC7 TTC39C TTL TTLL7 TTYH1 TUBA3E TYW1B UBXN10 UGT2B10 UNC5C USP39 VAV2 VCAN VCX VCX3A VWF VXN WASHC2A WASHC2C WDR26 WDR54 WDR6 WNK2 WSCD1 YEATS2 ZAN ZBTB10 ZBTB12 ZBTB7C ZCWPW2 ZFHX3 ZFYVE28 ZNF431 ZNF492 ZNF521 ZNF605 ZNF722
